Paper: PMC2246263
Source: Rummagene, which extracts columns of genes from supplementary tables. Genes are given as human symbols even where the study used another organism, and not in the table's order.

Column: gb-2007-8-12-r261-S4.xls-Supplemental_Table_2-Unnamed_1
Caption: figure showing the reproducibility of whole blood genome-wide transcript abundance patterns. Additional data file **4**  Additional data file 4A list of the genes whose expression was correlated with clinical parameters in cohort 2. Gene symbol, gene name, and gene cluster (see Figure 4) are listed for each gene  Click here for file
Genes (505): AASDHPPT, ABHD12B, ABLIM1, ACAP1, ACAP2, ACP3, ACRBP, ACSL1, ACTB, ADAM10, ADAM19, ADAM8, ADD3, ADM, AGAP2, AIM2, AKAP13, AKIRIN2, ALDH5A1, ALOX5, ALPL, ANXA1, ANXA3, APBB1IP, APEX1, AQP9, ARAF, ARG1, ARHGAP25, ARID1B, ARL4C, ARPC5L, ASXL2, ATF2, ATG12, ATM, ATRX, B2M, BACE1, BACH1, BANK1, BCL2A1, BCL6, BCLAF1, BIN2, BIRC2, BLTP1, BMX, BNIP1, BNIP2, BNIP3L, BPI, BST1, BTAF1, BTBD2, C5AR1, CA4, CAD, CALD1, CAMP, CANX, CAPZA1, CASP1, CBFA2T3, CCL5, CCNC, CCND3, CCNG1, CCNG2, CCNT2, CCR1, CD14, CD163, CD1B, CD2, CD302, CD36, CD38, CD3D, CD44, CD48, CD55, CD59, CD69, CD8B, CD93, CDA, CDC42EP3, CDK17, CEACAM1, CEACAM4, CEACAM6, CELF2, CFLAR, CFP, CGGBP1, CHD2, CHI3L2, CHIT1, CHORDC1, CHUK, CLC, CLK1, CNIH1, COCH, COL6A2, CPEB4, CPQ, CR1, CREB5, CTSG, CXCR2, CYBB, CYP11A1, CYP17A1, CYP1B1, CYP3A4, CYRIA, CYTH1, DAPK2, DDX3X, DEFA1, DEFA4, DEK, DLD, DMXL2, DNAJB9, DOCK11, DPEP2, DYRK1A, DYSF, E2F5, EEF1A1, EEF1B2, EGFR, EGLN1, EGR1, EIF3E, EMILIN2, ENTPD1, ERAP2, ERBB3, ERBIN, EVI2A, EXT2, FAR1, FAU, FCER1G, FCGR2A, FCGR2B, FCMR, FGFR1OP2, FGR, FKBP5, FLI1, FLOT1, FPR1, FPR2, FYB1, GBP2, GCA, GLRX, GMFB, GNG10, GNLY, GNS, GPRASP1, GUK1, GYG1, H2AC18, H2AX, H2BC13, HACD3, HBZ, HCAR2, HCAR3, HCK, HCLS1, HINT1, HK3, HLA-B, HMGB2, HNF1B, HP, HSPA1A, HUWE1, IDI1, IFI35, IFITM3, IFNAR2, IFRD1, IGF2R, IGL, IGLL1, IKBKG, IKZF5, IL13, IL17RA, IL18R1, IL1A, IL1B, IL1RN, IL2RG, IL6R, IL6ST, IL7R, IMPA1, IMPA2, IQGAP3, IRAK1BP1, IRF5, ITGA2B, ITGA6, ITGAM, ITGAX, ITGB2, ITGB3BP, ITM2A, IVNS1ABP, JMJD1C, JUNB, KCNC1, KCNJ15, KIF5B, KIT, KLF2, KLRC1, KLRC3, KLRK1, KPNB1, KYNU, LANCL1, LBR, LCN2, LEMD3, LGALS3BP, LILRA1, LILRA2, LILRA4, LILRB3, LIMK2, LITAF, LPAR6, LRRC4, LRRK2, LRRN3, LSP1, LST1, LTF, LY9, LY96, LYPLA1, LZTFL1, MAD1L1, MAF, MAL, MAP2K6, MAPK14, MAPK9, MARCHF1, MAT2A, MATR3, MCTP2, METTL9, MEX3C, MGAM, MME, MMP9, MNDA, MOB4, MS4A1, MS4A7, MSH2, MSR1, MTF1, MTHFD2, MTMR6, MX2, MYB, MYBL1, MYCN, MYO1F, NAIP, NAMPT, NCF4, NEDD4, NEK4, NELL2, NIBAN1, NPL, NUP50, OAS1, OLFM4, OSBPL8, OSM, OSTM1, P2RX1, PABPC4, PAQR3, PARP1, PCDH9, PDCD10, PDHX, PECAM1, PF4, PFDN5, PFKFB3, PGD, PHAX, PHF10, PI3, PIK3AP1, PIK3R1, PIKFYVE, PKN2, PLCB2, PLK4, PLSCR1, PNOC, POLR2B, POLR2K, POLR3F, PPEF2, PPP1CB, PPP1CC, PPP1R12A, PPP1R12B, PPP1R2, PPP2CA, PPP2R5D, PPP4R2, PRC1, PRKAA1, PRKAR1A, PRKCD, PRKCH, PRNP, PRRC2B, PSIP1, PSMA4, PSMA6, PSMC6, PTAFR, PTCRA, PTPN12, PTPN6, PTPRC, PTPRCAP, PYGL, RAB27A, RAB31, RABEP1, RAD21, RAD50, RAI2, RALB, RALGAPB, RANBP2, RAP1B, RBM3, RBMS1, RCN2, RGS20, RHOH, RIPOR2, RNASE2, RPL10, RPL21, RPL22, RPL23, RPL27, RPL35, RPL41, RPL9, RPS13, RPS20, RPS21, RPS27, RPS27A, RPS29, RPS3A, RPS5, RPS6KA2, RPS7, RPS9, RPSA, RRBP1, RSL24D1, RSRP1, S100A11, S100A12, S1PR4, SACM1L, SAMSN1, SCML1, SDCBP, SEC23A, SEC23IP, SELL, SELP, SELPLG, SEMA3B, SEMA4A, SEPTIN6, SEPTIN7, SERBP1, SERP1, SERPINB1, SERPINB6, SESN3, SET, SF3B1, SFRP1, SH3BP5, SH3GLB1, SHMT2, SIGLEC5, SIGLEC7, SKI, SLA, SLC11A1, SLC26A8, SLC2A1, SLC2A3, SLC39A10, SLC3A1, SLC3A2, SLC40A1, SLMAP, SLPI, SMARCA2, SMG1, SNRK, SNX4, SOCS3, SON, SORL1, SP3, SRPK1, SRSF10, SRSF11, SRSF3, SSH2, ST8SIA4, STAG2, STOM, STX11, STXBP3, SYK, TAF7, TAF9, TBC1D8, TENT2, TFEB, TGFBR1, THOC1, TLR1, TLR10, TLR2, TLR4, TLR6, TLR8, TMA7, TMCC3, TMEM243, TMX1, TNFRSF10A, TNFRSF10C, TNKS2, TNPO1, TP53I3, TPD52, TRA2B, TRAP1, TRAT1, TRB, TRD, TREM1, TRIB2, TRIM22, TRIM26, TUBA1B, TULP4, TUT7, TXNDC9, UBA2, UBE2D1, UPP1, UQCRB, USP1, USP32, VBP1, VNN2, VPS39, WIPF1, WT1, XDH, XKR6, ZDHHC17, ZFP36L2, ZMYM2, ZMYND11, ZNF598, ZNF655, ZNF83

Column: gb-2007-8-12-r261-S1.xls-Sheet1-Unnamed_1
Caption: Additional data is available with this paper online. Additional data file **1**  Additional data file 1A spreadsheet containing a list of the genes in clusters 1 and 2 in Figure 1 (cohort 1). Gene symbol, gene name, and gene cluster are listed for each gene  Click here for file
Genes (223): ABCF1, ACOX1, ACSL1, ACVRL1, ADM, AGTRAP, AIM2, ALDOA, ALOX5, ALPL, ANKRD37, ANPEP, ANXA1, ANXA3, AOX1, AQP3, AQP9, ARPC5, ATF6, ATM, ATP6V1C1, BCL2A1, BCL6, BST2, CA4, CAD, CASP5, CCDC47, CCR1, CD14, CD55, CD59, CDA, CDC42EP3, CEACAM1, CENPF, CGRRF1, COCH, CPEB4, CR1, CSF2RB, CSRNP1, CST7, CTSA, CYP1B1, DPH1, DUSP1, DYSF, EMILIN2, EPS8L1, EXT2, FAM32A, FANCA, FCGR1A, FCGR2A, FKBP5, FLOT1, FLOT2, FLVCR2, FPR1, FTH1, FTL, GCA, GK, GLG1, GNAL, GNAS, GNG10, GNS, GRINA, GRN, GUK1, GYG1, H1-2, H2AC6, H2BC12, H2BC21, H2BC5, H3-3A, H3-3B, HAUS4, HLA-DOA, HM13, HP, HSPA1A, IFI30, IFITM1, IFITM2, IFITM3, IKBKG, IL10RB, IL13, IL18R1, IL1B, IL1R1, IL1R2, IL1RN, IL2RB, IL6R, IMPA2, ITM2B, JPT1, JUNB, KIT, KLRG1, KLRK1, KREMEN1, KSR1, LANCL1, LIMK2, LRPAP1, LYN, MAP2K6, MAP3K8, MAPK14, MARCKS, MAT2A, MCL1, MCTP2, METTL9, MGAM, MKNK1, MMP9, MOB3A, MRPL3, MSRB1, MYBL1, MYD88, NAIP, NAMPT, NCF4, NFE2, NFKBIE, NIBAN1, NQO2, NRBF2, OLA1, ORC2, OSTF1, PADI2, PARP1, PCMT1, PFKFB3, PGD, PGS1, PHC2, PHTF1, PIK3R3, POLR2B, PRC1, PRKCD, PRKCH, PROM1, PSEN1, PYGL, QPCT, RAB10, RAB1B, RAB27A, RAB31, RAD23A, RALB, RELB, RER1, RFX2, RHOG, ROR1, RTN3, S100A11, S100A12, SAMSN1, SAT1, SDCBP, SELPLG, SERPINB1, SFRP1, SH3GLB1, SHKBP1, SIRPA, SLC16A3, SLC22A4, SLC25A37, SLC26A8, SLC2A3, SLCO3A1, SMARCD3, SOCS3, SOD2, SORL1, SOS2, SRPK1, ST3GAL4, STAT5B, STK4, STOM, STX11, STX3, STXBP2, TARP, TECPR2, TGFBR1, TIMP1, TIMP2, TLR4, TMEM120A, TNFRSF10A, TRAP1, TRD, TRIM25, TUT7, TXN, UBE2D1, UBE2R2, UBN1, UNC79, UPP1, VMP1, VNN1, VPS39, WIPF1, WT1, ZFP36, ZNF598
